Paper: PMC9317530
Gene lists read by software from the paper's tables and supplementary files (Rummagene). Names were converted to human gene symbols, whatever the organism studied; row order is not kept.

Column: DataSheet_1.docx-0-Gene; DataSheet_1.docx-3-Gene
Caption: (44) gene polymorphisms. The PCR primer sequences and restriction enzymes used are given in **Supplementary Table 1**  Click here for additional data file
Genes (5): SFTPA2, SFTPD, SFTPA1, SFTPB, SFTPC
